Source: Rummagene, which extracts columns of genes from supplementary tables. Genes are given as human symbols even where the study used another organism, and not in the table's order.

Genes (778): ATP5MG, CACNB3, GPS1, PTPN11, NEGR1, SIRT5, DYNLL2, ATP6V1A, RAC1, KIF5A, RAB3B, PSMB3, SPTAN1, FDPS, TBCA, SNAP91, SLC25A18, RAB1B, IDH3B, SORD, PRKAR2A, NME1, YWHAZ, NEFL, VAPA, SNCA, SEC31A, YWHAE, APOA1, RABGGTA, CAMK2D, HBS1L, PGD, ERLIN2, DNAJB6, ATP5F1D, SERPINA3, CHMP5, DLG2, GSK3B, VDAC2, C4BPA, PDAP1, RAB43, ATP6V1G1, OLA1, GLO1, AHSG, TAGLN3, COX5B, PDHB, CAMKV, GIPC1, DYNC1H1, DPYSL4, PAFAH1B2, TUBB2A, TUFM, YWHAG, SELENOW, PLAA, CD59, FGA, LDHB, EFHD2, SNCG, BCAT1, NCDN, STAMBP, PDPK1, UBA1, AIP, DLG4, RAB11B, CCT2, CRYBB2, UQCRC2, STX1B, RAB3GAP2, CHORDC1, TRIP12, MRPL11, SNCB, APEH, FGB, RAP1B, MAP1A, NUDT4, CCT3, NRAS, TPP2, CACYBP, PPME1, NDUFS1, AP2B1, HPCA, RAB1A, STRAP, DRC11, DIRAS2, ATP5IF1, ACTB, FN1, IMPACT, MARK2, CAPNS1, ANK2, ADD2, GSTM2, HK1, AKR1A1, NAE1, LUZP1, SYT6, SLC3A2, PGK1, MTOR, MAP1B, SACM1L, CANX, HGS, SLC25A4, PACSIN2, ADK, ATP6V1C1, PAK1, ARL11, CFI, IMPA1, RTCB, AGT, ATP6V1B2, DLAT, MOB4, CALB2, ATP5F1B, EIF4H, SLMAP, WDR44, RAB6A, NDUFA5, ETFB, ACTA1, NANS, STK24, RABEP1, DBNL, ASAP1, AAK1, PGP, ATP5MF, TBCE, VCP, SH3BGRL3, CMPK1, DYNC1LI2, BLVRA, TOLLIP, PEA15, DLST, G6PD, HSPE1, HMOX2, CAP1, UBR4, PRDX1, NEFH, PSMD2, PHYHIP, IAH1, ALDOC, PREPL, DNM1, TXNL1, PITPNA, YWHAB, ERC1, MPI, COL1A2, CSDE1, GLS, RPS12, HPX, DNAJA2, SDHB, TRAK2, KIF5B, MCTS1, CHMP4B, PLP1, BIN1, NCALD, SUGT1, MAPRE3, ITPA, UBC, PCCA, SUSD5, VAT1, PAFAH1B1, RNPEP, ATP5F1A, SLC25A5, LGALS1, DNM2, BAG5, ATG3, DCN, TRAPPC10, ROCK2, CLTA, SEPTIN11, GDI1, ACSL6, PRKACA, CEP162, MPC2, PPP2CB, PRKCA, KNG1, KRAS, MAP2, ARF1, SRPRB, FKBP1A, CCT4, GDI2, PSMA2, TPPP, GC, RAB21, GOT1, ALDH5A1, SHTN1, C9, ACYP2, GPI, AP1M1, MTHFD1, NMT1, ABLIM2, PGM2L1, MPC1, ACTN4, RAB18, ACTG1, GOT2, SUMO3, RAB11A, SKP1, BCKDHA, CD47, MAPK1, CLIP2, ATP6V1D, ARHGDIA, CORO1B, LXN, DNM3, ACTR1A, CAPZB, VPS45, DBI, PPIA, INPP4A, CAST, NECAP1, CAMK1, H2BC1, ENO1, CCT7, NT5C3B, CUL5, TSNAX, AP2M1, PFKL, WARS1, ARHGAP44, ALDH9A1, DCTN1, SYNJ1, GSTO1, ACAT2, BCAP31, NAPA, CPLX2, NARS1, HADHB, PSMB1, PSMA4, C11orf68, UBLCP1, RIDA, UBE2V2, TIPRL, ST13, RPS27A, VSNL1, ADPRH, EEF1A1, SGIP1, CSTB, TPPP3, ACOT7, DPP6, HBB, GNB2, CLASP2, RAB14, HP, PFKM, HSPA2, ENTPD1, HSPA12A, PGRMC1, SYP, CNRIP1, STOML2, KMT5C, TUBA4A, QDPR, ME1, LASP1, P4HB, SH3KBP1, PIP4K2B, ATP6V1G2, IMPG1, PPP5C, GLUD1, HSPH1, PSME2, PPP2CA, STK39, ATP5PB, ADD1, TPT1, RAB26, RAP1A, PARK7, EMB, IMMT, PPP1R7, CNDP2, BABAM2, ACTC1, ALDOA, PFDN2, GNB1, RTN3, PRXL2A, NME2, HSP90B1, MYH10, TF, ANXA2, TUBB2B, MAPK3, RASA1, DPP3, ATP5PD, ARF3, HINT1, MYO5A, CAMK2G, PRPH, ATP1A3, GNB5, EIF4A3, HDLBP, RHOA, C1QBP, AP2S1, ALCAM, HPCAL1, IDI1, EIF4A2, MAPRE1, AMPH, GRB2, PCYOX1, FSCN1, STRN3, CADPS, UBE2D2, DDAH1, YWHAQ, CLIC1, THOP1, EIF3J, CCT5, MYL12B, PI4KA, APOE, EEF2, YARS1, CSNK2A1, HSPA4, ATXN10, EML1, AP2A2, RAB8B, CDS2, FKBP2, TUBB3, DLD, DYNC1LI1, TECR, H2AJ, PDXK, H3C6, DDX1, L1CAM, TLN2, SLC25A3, YPEL4, FH, TCP1, BROX, DPYSL2, PGM1, BRSK1, METAP2, PLCG1, MAP2K1, STXBP1, TOMM70, HSPA8, GNAI1, ATL1, VDAC3, CFL1, OXCT1, PNPO, CLN8, WDR1, ERP29, ATP6V1E1, TWF1, PSMA7, CISD2, GLOD4, ENOPH1, BLMH, PGAM1, HIBADH, SEC22B, TRIM3, ALDH1A1, NAP1L4, DCTN3, IGL, GSTM5, CPLX1, PRKAA2, NUDC, CALB1, NCEH1, NSF, RHEB, DBN1, ACO2, ALB, TRIM2, COPS4, PURB, VPS4A, HSP90AA1, IGBP1, DCPH1, PVALB, PLCB1, ATOX1, EIF5, CAND1, PRDX3, MVK, AFM, RAD23B, CLTB, DDB1, ANXA5, SCRN1, HCN1, ATP5F1C, CAPN1, CHST3, GIT1, RAB7A, AKAP12, PPM1A, HNRNPD, SULT4A1, GABARAPL2, KPNB1, SH3GL2, VDAC1, STIP1, RAB2A, TALDO1, AP2A1, RAB8A, CNTN1, CCT8, ADH5, HSP90AB1, TUBB4B, LIN7A, RIMKLB, ACTR2, MARK1, NCAM1, ACTA2, COPS8, GSN, PKM, SPTBN2, C3, CKB, CRMP1, INA, CISD1, PPIB, DDT, EPB41L1, MDH2, ARFGAP1, RAB3A, PTGES3, PGLS, TRIQK, COX5A, ARL8B, ACAT1, DNM1L, CDK5, FABP5, RALA, TUBB, DNAJB11, PRDX5, THEM4, TXNRD2, THY1, ARF6, CDC37, ALDH7A1, H2AC25, XPNPEP1, KIF2A, AHCY, FETUB, RAB3C, ARPC2, NQO2, SH3GL1, ATP2A2, HYOU1, OGDH, SEPTIN7, PPP3CA, AP3M2, ENO2, HSPA4L, A2M, VCL, PYGL, NAPB, SGTA, MAP1LC3A, UBE2D3, NEDD8, ITIH3, UBXN4, AKR7A2, ABHD12, PRKCD, CHMP4C, CAPZA1, PALM, PRDX2, ESYT1, NCKAP1, PURA, CALR, PACSIN1, BRSK2, CLU, PLEC, UFC1, GCLM, IDH3A, GLRX3, SNF8, PAK3, GPX1, PREP, ABAT, RANBP1, PYGB, PSMA1, UCHL1, TKT, CAPN2, MTPN, ACACA, FKBP4, CS, ENSA, PSMA5, OSBP, APOH, PFN2, EHD1, VAMP3, CBR1, RAB10, GSTP1, ATIC, DCTN2, RAN, HSPA9, PCP4, PRKCB, RAB35, ACTR3, FKBP1B, GMFB, COPS3, CP, MAP6, PACS1, TMOD2, UGGT1, MYL12A, ECHS1, GSK3A, PPID, NSFL1C, MARK3, RAB3D, LIN7C, IDH1, ARG1, ANXA6, OGA, MAP2K2, SFXN3, COX4I1, KCNAB2, PDIA3, RUFY3, TXNRD1, HPRT1, ITSN1, CAPZA2, SNX27, MAPT, FHL1, PSMA6, SERPINA1, NAP1L1, BPNT1, MIF, PDHA1, KIF2B, LUM, UBE2M, CYCS, ESD, NPEPPS, GAP43, HPCAL4, CRYM, CLTC, LSAMP, IST1, SCCPDH, PHB2, H2AC6, SEC14L2, TCEA1, HNRNPK, TXN, AKR1B1, APOA4, PEBP1, PDIA6, SND1, PLS3, FIS1, CASKIN1, PSME1, DDAH2, RTN4, PC, WBP2, MAOA, LYPLA2, VCAN, RCN2, GAPDH, MDH1, PAICS, UQCRFS1, YWHAH, PLG, REEP5, EEF1A2, LANCL1, PPP2R1B, FGG, ATP5PO, CAMK2A, ASRGL1, UBQLN1, ATP1B1, MGLL, VAMP2, EPN1, TTC39C, AP1B1, PHYHIPL, DCLK2, PRELP, HSPD1, EXOC2, SYN1, CIAPIN1, ACLY, VAPB, UBE2N, DYNC1I1, KIF21A, AK1, PDCD6IP, STMN1, GNAO1, FASN, COTL1, SUMO2, GNAI2, ACTG2, DPYSL5, MAP1LC3B, S100A10, ARF5, CRYBB1, PSMB2, TUBA1A, SDHA, HSPA5, TTR, SOD2, EHD3, PFKP, PELO, PRDX6, FABP3, GPX3, OSBPL1A, GLRX, DPYSL3, PABPC1, PHB1, EPB41L3, AARS1, MAP4, ENO3, BGN, PRKAA1, NDUFA9, CDC42BPB, EIF5A, ARF4, GCSH, RTN1, DYNLL1
Column: NIHMS1537431-supplement-2.xlsx-All_Transportome_Proteins-Unnamed_3
Caption: RGC transportome, pooled from the ON, LGN, and SC samples (Figures 3A and 3B; **Table S1**)

Genes (410): PDIA3, RHOA, IMPACT, AP2B1, DARS1, TPPP3, PSAP, TMA7, NAPB, PNPO, VAMP2, MYH10, GIT1, CS, TOMM70, ALDOA, PRDX5, SYP, G6PD, CFL1, VDAC1, ATP6V1C1, NDUFA12, CLTB, MYL12A, WARS1, STXBP1, PPP2R1B, TCP1, PSMA1, UCHL1, CISD2, RPN1, MAPRE3, MAPT, RPH3A, CADPS, VPS4A, ACAT2, HNRNPA0, IDH3A, MYL12B, PFN2, SUSD2, PRDX1, UBC, HNRNPK, PTPRZ1, ST13, DYNLL1, PHYHIP, PRKACA, ATP6V1D, ALB, APOE, MAP1B, GAP43, CORO1A, ACLY, RHOC, THY1, MDH2, BCAP31, GFAP, TF, TUBB2A, MAP1A, DLD, ANXA6, MAP1LC3A, DYNLL2, FABP3, UBA1, PKM, PSMB2, ATP5PO, IDH3B, ATP6V0D1, TKT, RANBP1, CKB, BIN1, PPA1, ACAT1, HPCAL1, ATP1A3, FSCN1, PURA, RAB21, EIF4A3, GMFB, GLUL, MTPN, GLRX5, TUBB3, SEPTIN5, CPLX2, UQCRFS1, PFN1, HSPD1, SNCB, PACSIN1, PDCD6IP, AP2A2, GLUD1, DNAJA2, TUBA1C, ALDH5A1, ANXA2, SNCG, HSPA5, TXN, ATP6V1A, SLC1A2, ATP1A2, SDHA, GSTM5, HSPA4L, SFXN3, C1QBP, EIF5A, LRPAP1, AMPH, DPYSL3, SYN1, RAD23B, CAND1, SLC25A4, TBCA, RAP1A, SNAP25, ATP1B1, ACTG1, ATP6V0A1, COX5B, COX4I1, PEA15, DNAJC6, FH, HSPA9, VDAC3, RPLP1, CSTB, GOT2, TIMM10, HBB, VAPA, NAPA, PHYHIPL, PPIA, HSP90AA1, HNRNPD, ATP5F1D, MAOA, EEF1A2, MIF, GLS, VAPB, MYL9, MAP1LC3B, STX1B, SEC22B, H2BC5, NUCLEOLIN, YWHAE, CAP1, CANX, FABP5, COX5A, ATP5PD, ATP5IF1, YWHAB, FASN, SUMO3, SUMO2, PHB1, ARL8B, SCRN1, CAMK2D, RTN3, ACTB, ATP6V1B2, ACTA1, S100A1, PPP3CA, HRAS, DDT, PSMA4, PITPNA, PFKL, HSP90AB1, GDI1, PPP2CB, PPP2R1A, ACO2, RAB2A, NME2, PDHB, ACTA2, NEDD8, NUP62, SLC25A3, GOT1, TUBB4B, CRMP1, RPS27A, STIP1, DPYSL2, YWHAG, SET, PSMD6, H2BC9, PCCA, NEFL, PRDX3, ATP6V1E1, SEPTIN7, TUBA1A, SUCLG1, ATP5PF, PLS3, RAP1B, PFKP, GNAO1, SNCA, CYCS, COX6B1, H2BC15, PSMB1, RPS28, VCP, KRT1, ATP5F1A, HSPA8, HSPA4, NCEH1, NSFL1C, TUBB, ATP5F1B, DLG2, ATP5MF, GRB2, HSPE1, UQCRC2, EPB41L3, HSPA2, ATP5PB, PLP1, MAP2, SYN2, EEF1A1, RTN4, SOD2, ALDOC, PGAM1, DBI, ACTG2, CISD1, PRDX2, H2BC17, SKP1, VIM, H2AZ2, AKR1A1, VAMP3, KRT5, CAPZB, LGALS1, RAB3A, SYT1, DNM1L, PPP5C, APOD, ENO2, EPB41L2, RAC1, SUCLA2, IMMT, ENO1, SDHC, PRDX6, EIF2S1, DNM1, AAK1, CLTA, YWHAH, H2BC11, SDHB, UQCRC1, TMOD2, ACTC1, SH3GL2, HIBADH, ERMN, SYNJ1, NME1, PAFAH1B3, HK1, SRPRB, NONO, UQCRHL, NRAS, EEF2, GNB1, PIN1, CACYBP, RAP1GDS1, TOMM20, ATP6AP1, NSF, TTR, PSMA2, FTH1, PFKM, GSTP1, CCT3, SNAP91, DYNC1H1, PARK7, CYB5A, NDUFA8, PGRMC1, PGK1, EFHD2, CLIC1, PCYOX1, PTPA, ATP6V1E2, AP2S1, H2AZ1, ALDH6A1, DYNC1I1, ABAT, NCAM1, HCN1, SLC25A5, SPTAN1, KRT76, CNP, UFC1, YWHAZ, ACTR3, INA, STMN1, NAP1L4, NDUFS3, PDE3B, SLC25A18, PDHA1, TUFM, YWHAQ, TST, PYGB, KRT14, S100B, H2BC1, NDUFV1, AP1B1, LDHB, PAFAH1B2, DENR, WDR1, RAC2, GDI2, PPIF, NDUFAB1, NUTF2, SUB1, PPIB, GAPDH, CALB2, PEBP1, H2AC20, PDXK, VSNL1, ATG3, MDH1, ATP5F1C, TPPP, PPP3R1, FKBP1A, GPI, JPT1, BCAT1, CUTA, PC, TAF3, MAP4, CAMK2B, GNB2, OLA1, OPA1, RAB3C, LASP1, CLTC, OPCML, AP2M1, NCKAP1, CNRIP1, ACOT7, DCTN2, ADH5, ARHGDIA, DBN1, EIF3J, DPYSL4, KNG1, CPLX1, PPP2CA, DHRS1
Column: NIHMS1537431-supplement-2.xlsx-All_Transportome_Proteins-Unnamed_6
Caption: RGC transportome, pooled from the ON, LGN, and SC samples (Figures 3A and 3B; **Table S1**)

Genes (310): HBB, TPRG1L, MADD, ALDOA, CALR, ATP1B1, HPCAL1, ARF4, DYNC1H1, CISD1, MSRB2, ENO2, PSMC2, EEF1A2, HSPA9, ATP5MK, SNCA, SYN1, ACTG2, YWHAH, NME1, DBI, ERC1, ATP5PB, CTNNB1, SUCLG1, SNCG, AP2B1, PC, ACAT1, SBDS, CKB, RAB3B, ATP5F1B, LDHB, DYNLL1, PHB2, SYP, KAT6A, MTOR, ADGRE1, HADHB, MTPN, SUMO3, NTM, GOT1, CLTB, ATP5MF, HINT1, NME2, ACTG1, ADH5, SLC25A3, DLAT, GLUD1, ATP5PD, NSF, DPYSL2, CLTC, YWHAZ, NEDD8, ALDH5A1, RAB35, RAB26, MAP1B, P4HB, STIP1, COX4I1, BCKDHA, OXCT1, ABAT, SUMO2, DLD, CD59, HSPD1, ACTA2, IDH3G, STMN1, SPTAN1, NAPB, TUBA1A, AHSG, GAPDH, BCAT1, RAB3A, BIN1, RAD23B, NEGR1, TUBA4A, IDH3B, PFKP, ASAH1, UCHL1, RAN, MAOA, IDH3A, RAB1B, CCDC91, ATP5F1C, ATP2A2, AP1B1, PCYOX1, SDHB, TUFM, AP2S1, ATP6V1E1, FMO4, PLEKHO1, MACROD1, SDHA, ARFGAP1, STRN3, ATL1, BIN2, SFXN3, ACO2, DCTN1, PGRMC1, RAB14, PGK1, ATP1A3, RAB11B, G6PD, NCAM1, SAR1B, ATP6V0A1, PSMC3, VPS29, PARK7, NFS1, PAFAH1B1, RAB2A, RAB1A, SEPTIN11, VAMP7, SEC22B, SLC25A4, ATP6V1B2, DYNLL2, FH, UQCRC1, ALB, YWHAE, KMO, TUBA8, SCCPDH, GLRX, GPI, MAOB, DLST, PRDX5, YWHAQ, ATP5IF1, VDAC3, PSMB3, COX5B, EIF5A, GCSH, ARF5, PPIF, VAPA, PCCA, CANX, PSMB2, KIF5B, FAHD2B, ENO1, CNP, PRDX3, HSPE1, SNCB, APOA1, YWHAB, ALDOC, EMB, ARL11, C1QBP, PSMA2, PI4KA, ECHS1, ARF3, UQCRFS1, PSMA1, PPM1E, HSPA8, RAB11A, PSMB1, THY1, ARF6, TXN, GNB2, ATOX1, PHB1, REEP5, CS, GDI1, PEBP1, SOD2, SLC25A25, PKM, CFL1, STX1B, VAMP2, THEM4, GNB1, YWHAG, VCP, AKR1A1, VDAC1, SV2A, NDUFA9, PITPNA, ACSL6, GAP43, MCCC1, ECSIT, PFKM, SCAMP1, GNAI1, AP2M1, IMMT, PDHA1, MDH1, CLN8, ACSL5, MPC2, PDIA3, TXNRD2, LSAMP, MIF, LONP1, ARL8B, DNM1, GOT2, SLC25A5, HIBADH, CLTA, DCTN2, ST13, COX5A, GNAO1, CYCS, FABP5, RTN4, MYO5A, ACSL1, RAB3C, NDUFS1, ACLY, ACYP2, TOMM70, ATP5F1A, RAB43, PPIA, VAMP3, OPA1, ATP5PO, PGAM1, PPIB, AMPH, ATP5F1D, CAMK2D, RTN1, AP2A2, DDT, HPX, PACSIN1, NCEH1, MT-ND5, CADPS, AHCY, PRKAR2A, UBE2V2, PDHB, UQCRC2, FABP3, HSP90AA1, VAPB, PLP1, TF, MDH2, CLIC1, GSTP1, NAPA, ACTA1, FGF12, HK1, UBE2N, ACOT7, CALB2, RTN3, ACTB, TOLLIP, PFN2, VSNL1, STOML2, ACTC1, PSMD2, HIBCH, ANXA6, SLC25A18, ARF1, GPRASP1, GLS, NCKAP1, MPC1, SACM1L, ATP5MG, VDAC2, CDS2
Column: NIHMS1537431-supplement-2.xlsx-All_Transportome_Proteins-Unnamed_9
Caption: RGC transportome, pooled from the ON, LGN, and SC samples (Figures 3A and 3B; **Table S1**)

Genes (1676): KPNB1, ASAH1, ACOT2, ATP4A, GRIN1, CHMP5, CBR1, METAP2, GIT1, UQCRQ, TAGLN2, VPS33A, EIF5A, CAT, PLCB1, PPIG, DPYSL2, UQCRC2, CPLX2, APBB1, TWF1, SEC14L2, CNDP2, PLCB4, COPS8, NDUFS1, RPS23, KNG1, ROGDI, OXR1, CREB1, TUBB2A, HSPA8, GMPS, TRIM28, SCAMP1, RBMX, MAPK3, RPS27L, MAPK1, AP1M1, KRT4, MSN, DLG3, OGT, ATP1A1, GTPBP1, LRIT1, JUP, HSPA2, PTBP1, COX5A, ODF2, RPL18, FAF1, NIBAN2, YWHAQ, EHD1, CLTB, STX8, MACROH2A1, SLC25A20, MDH1, PYGL, FASN, GRIA2, TPPP3, YBX3, VPS4A, HMMR, SMARCA4, PREPL, ATP5F1D, FKBP4, PPME1, HRAS, TPR, LHPP, CPOX, RGS9, UBTF, RPL24, RPS20, DBI, KRT6B, POR, IMPACT, PRKACA, GNAI1, ERLIN2, CD99L2, RPS13, CADPS, LAMTOR1, LDHB, PPID, MRI1, NCALD, SLC25A5, AGPS, CAPNS1, TRPV5, CDS1, RPL7A, ITPR3, KRT5, IST1, RAB3C, SNAP25, SRSF2, OAT, FETUB, HK1, TIMM22, SNCB, ACTN4, SLC25A11, H1-0, ARFGAP1, NDUFA10, CALU, DTNBP1, TPP2, UBE2N, GNAZ, APOH, FAM162A, HNRNPA2B1, STAT3, RAB3GAP1, NCBP1, CAST, ZHX1, LETM1, DYNLL2, EHD2, PLEC, C9, DPP3, AARS2, ORC3, TUFM, HDGF, CAMK2G, ARFGAP3, SCG2, SYNCRIP, TOMM70, PGRMC1, SPARC, GMEB2, YKT6, EEF1D, NUMB, SERPINA3, MANF, TALDO1, CCT2, SLC4A10, CKB, HSPD1, TOMM40, CYGB, ANXA5, MTDH, SNAP91, GLRA3, UBE2Z, RPL27, PGM2, TTC9C, OSTF1, PRRC1, ATP5MF, FSCN1, NIT2, ABCF1, ARF5, TPM3, CDC73, NUP98, RPS4Y1, RPS3, ITGA1, LPP, SUPV3L1, ARPC2, TIMM9, IMPDH1, APOA2, ATP5PO, MSH2, RAB3GAP2, UNC119, SYT1, RASA3, RPS25, GNB5, NCKAP1, PTGR2, HMBS, DSTN, GSTM3, SLK, EZR, SLC18A3, NEFH, CDIPT, ARHGAP44, TXNRD1, CTNNBL1, KRT8, SMARCE1, PSMB4, HSBP1, IDI1, TSNAX, UBA1, IMMT, TCEA1, WARS1, MAP1S, VAMP2, NIBAN1, TARS1, ST13, DNMT1, SLC3A2, AK4, ASL, REEP5, AKAP8, EIF2B4, SCRG1, CD44, GSTP1, SLC1A2, DBNL, TPT1, EEF1G, SREK1, ATAD1, GBA2, EIF3C, WBP4, STIM1, CSTB, PDCD6IP, MDGA2, NCDN, AAK1, TGFB2, EXOC2, DYRK3, SEC31A, GLO1, ENO2, UFC1, DYNC1I1, ERC2, RPL21, KRT75, SCPEP1, CEND1, RPS21, UBA5, HNRNPDL, UQCRFS1, AP2M1, GPM6A, FDXR, SERPING1, PAFAH1B2, RPE65, PPP3CB, GRID1, PACSIN1, HPCAL1, CCDC22, GPX1, MADD, TIMM13, STXBP1, MCAM, RALA, ZDHHC5, PPM1B, AKT1, SOD1, UBXN4, OSGEP, ECHS1, PDK1, MAP4, GTF2F1, CYB5A, ACLY, CRABP1, LGMN, USP10, CNNM4, USP7, PSIP1, PTPRZ1, GNAS, CLIP2, SYNRG, CP, SLC4A2, LMAN1, MYO1B, SLC4A8, HCFC2, PRKRA, EIF4H, DNM2, SVEP1, GSK3A, TPD52L2, PDHA1, GNA11, AHCY, SNRPN, UQCRHL, APEX1, MAPT, TXN2, GSTM1, HMOX2, DDX1, MYH9, VPS36, PFDN2, CRYM, EXOC7, DDOST, HDLBP, RHOA, MSRA, SERPINH1, NAT2, ATP5F1C, RAB2A, ADD2, PURB, RPL19, TRIM3, GNAO1, NEO1, DYNC1H1, CNTF, RAB4B, ACTR3, COTL1, KCNB1, ABI1, IMPA1, GNB3, PCNP, PSME1, PRP4K, GRIP1, NFS1, NCEH1, PGD, HNRNPAB, SORBS2, CISD2, DDB1, PRKCI, RAB11A, IAH1, ARPC1A, CUL5, EGFLAM, PLCB3, SV2A, PHB1, ATP6V0A1, PSMC1, VPS33B, ATP1B3, NDUFV3, COPG1, EIF2S1, TOMM20, RAB11B, RPL27A, RPL15, RPL7, SCGN, TMEM109, RPS17, PRDX5, ABTB2, RPL10, LONP1, DCLK1, RUVBL1, ALDH5A1, LIN7B, VPS52, TMED5, PKM, GORASP2, HMGA1, ATP5IF1, AMZ2, GC, STRAP, IGF1R, SNAP29, VIPAS39, CREBBP, TNR, ETFA, EIF3G, AIMP2, STAMBP, CS, PSMC2, PRRC2A, ARL6IP5, BROX, PSMD1, TSLIG3A, DDT, PEBP1, FUBP1, ATP6AP2, SYN2, COQ9, TMX2, DPYSL5, TERF2IP, SMC3, BANF1, RPS24, SCFD1, ATP6V1C1, H2AJ, CHID1, CACNA1B, PSPC1, GMEB1, ALDH7A1, A2M, AMPD2, PI4K2A, CACNA2D1, ACO1, PER1, SAE1, TOLLIP, RPL38, RPL3, PSMD6, NUP210, RAB3IP, DCTN4, COX7A2, VAMP8, MYH11, TFRC, ARFGEF2, OGFR, ETFB, CIRBP, TDRD7, GNB2, DLGAP4, NMT1, EIF2AK3, ASS1, ATP1A2, NDUFS2, SPHKAP, VAPA, VDAC2, TTR, SFXN5, RPS9, MED22, HK2, KHSRP, PSMB2, PCCB, CYCS, GPSM1, PRKAR1A, SLC1A1, CORO1B, LRPPRC, PFKFB1, PCOLCE, PTPN23, HMGB2, FAHD1, PRKAR2A, KIF5C, ATP2B3, PPM1A, AMPH, DYNLL1, RPLP2, ADAM17, WDR1, GABRR1, RPS18, SLC8A1, DLC1, DYNC2H1, CD2AP, SLC1A3, GMPR, KRT15, EIF3E, HNRNPD, SRPRB, NSF, PFKM, GSTK1, SAG, ATP1B2, PPP1R9B, PABPC1, TRAP1, PCYT2, ATP5F1B, MSI1, SNX27, YARS2, GTF2F2, MPC1, INPP4B, HSP90AA1, CYB5B, VAMP3, HSPA1L, BPNT1, CDC50A, SLC2A1, GSTZ1, PYCR2, CD47, CRYBA4, ATP6V1E1, DAB2IP, S100A4, OXCT1, CXADR, HSPB1, RGS8, APP, GOT1, NUDT9, RPL8, MARK2, AK3, ALDH3A2, GNG7, ATP5PF, RIC8B, FGB, SLC16A1, ZFR, PLAA, YWHAE, ROM1, NDUFA9, DKC1, RAB14, ERP29, NCAN, CASKIN1, UBE2V2, FIS1, TES, PPP2R1B, MICALL1, ARPC5, SYT6, MTPN, TIMM44, IQSEC3, SNRPB, PRPH, PTGES3, VDAC3, ALPL, YBX1, S100B, SPARCL1, MAP2K2, WIPI2, PRPF19, NMRAL1, CTSD, ATP6V1F, SBNO1, RTCB, KIF3C, ERC1, AP3M2, PACSIN2, LMNB1, MPDZ, PPP2CA, DDX39B, PAK2, CDC42BPB, FN1, VCAN, SART1, CPT2, ADH5, BAG6, SSX2IP, CAMK2B, RTN3, MIP, MAVS, BIN1, NDRG1, FABP3, EFNB1, RAB10, FTL, AHI1, PLCD1, AP1B1, TST, SCG3, DCUN1D5, ATP5F1A, ACSL3, BLVRA, GNAI2, CCDC51, ACADM, TSC2, VCPIP1, DDN, ACO2, MYL12A, AIP, PDC, FXN, ACSF2, SEC11A, ACADL, CHGA, ELAVL2, KCNH7, NUCB1, PYGB, CRYAB, RALB, SCN2B, CHGB, NPLOC4, AGRN, MVK, PNP, TXNL1, GHITM, CDS2, TMED9, ARF3, PFKL, COPG2, GAK, CDC37, STX3, SMU1, NLGN2, ALCAM, ASNS, CDK18, NPM1, DR1, PARP1, SLC6A1, COPS4, HNRNPK, SLC12A5, SLC44A2, NID1, AGFG1, RGS7, CNTN2, GFAP, MCCC2, C3, ANXA1, LMNA, TUBB, TAGLN3, PAFAH1B3, AARSD1, ALAD, MARCKSL1, TECR, SACM1L, LARP7, ENOPH1, TUBB3, MPI, DPP10, CRYBA1, AKR1A1, ARHGAP24, GSTA3, RPS2, ALDH1A3, TMOD2, MEA1, SLC25A3, LRRC57, MAP1A, FAF2, RPL6, CAMKV, NAA25, DNAJA2, RPL11, CARM1, BFSP1, CRYGC, ENPP1, PPIB, C1QBP, PRDX6, VAT1, ARFGAP2, GSTO1, DPP6, ITPR2, STRN3, DCLK2, MDH2, EPB41L1, MAGI1, HSD17B12, CAPN2, ARMC10, GRPEL1, FRRS1L, CD200, GNG11, OGDH, PIP5K1C, CARHSP1, PRKCA, ROCK2, DLG4, ABHD14B, EEF1A2, MAN2C1, CALCOCO1, COPS3, PCYOX1, MICU1, HOMER1, MOGS, SAMM50, ABCD3, PGAM5, POLD1, ACAT2, DPYSL3, PSMA6, PSMD9, SLC25A25, STK39, TUBA1A, IDE, NDUFA12, SLC32A1, PDS5B, VCP, STOML2, PTPN11, DLG1, SLC24A1, EIF4A3, DLAT, MIF, XPNPEP1, PALM, MVD, PDLIM5, HP1BP3, SLC6A17, F10, PLS3, ATP6AP1, KHDRBS3, ENO1, SECISBP2, KLC1, NRXN2, PRKACB, RAD23B, CKM, ARHGEF7, ACOT7, DEGS1, NT5E, DCX, LANCL1, REEP6, CLIC6, DNAJC10, CAPRIN1, GLRA2, RPN2, TMED10, OCIAD1, SVIP, RPS8, CAPZA1, MAT2B, ACYP2, IWS1, SET, LCMT1, CCT5, RPL9, FDPS, TMEM165, VAC14, NDUFA5, ARF1, CTDNEP1, TSGA10, ELP2, SCCPDH, NCLN, NENF, DCAKD, CLTC, CLTA, RBP4, GSTM5, RPL23, NUCKS1, SHOC2, FGG, SNF8, TFIP11, LNPEP, MTOR, ATP1A3, UBA3, PSMA1, RNMT, RMDN3, NEFL, GOT2, COX4I2, EVL, ATP1B1, RER1, DHPS, CALB1, RPS14, HINT1, G6PD, TKT, SLC2A3, GOLGA2, SLC38A3, CDH2, HSD17B4, CRK, ARL8B, PARK7, RABEP1, VSNL1, HSD17B11, PDIA4, RAC1, NRCAM, FAU, DOC2B, ASAP1, ARL1, CES1, CSPG5, AQP4, S100A1, GUCY2D, SUB1, GPHN, CTNNB1, PHYHIPL, SLC27A1, COPB2, TPI1, ALDH4A1, PTBP2, ACACA, DPYSL4, STX7, HPCA, CTBP2, GDI1, RHOT2, CANX, PIP4K2B, SYCP2, PPP1CA, PATL1, RCN2, PPP2R2A, ACTR1A, LYPLA2, COQ5, DYNLRB1, SUGT1, SH3KBP1, AIFM1, RPS16, ALDH2, EDF1, KIF5B, YWHAZ, BSG, GAPDH, GAD2, PACS1, CADM3, PPIF, IDH2, EIF3I, SURF1, GNAQ, SNCA, GGT7, CLCC1, PADI2, PSMB3, MYH10, EIF5, PTGR1, MLLT11, PRPF38B, CMAS, FMO4, PIP4K2A, CDC5L, HAGH, CSDC2, PHGDH, SGTB, CSDE1, RAB3A, TRIP12, CHD8, RTN4, BRSK2, PDXK, SFXN3, EPN1, PSMF1, SIRPA, GSK3B, ANXA2, ECHDC1, PRDX3, MATR3, TARS2, ANXA6, CDV3, BASP1, RBBP9, UBC, PSMA7, DNAJC8, SPTAN1, OPCML, MINK1, UBQLN1, CNRIP1, YARS1, IMPG1, GABARAP, RPL35, SLMAP, CHCHD6, PGK1, APOA4, SARNP, NLN, IMPG2, REXO2, ACSL4, NUCB2, GMFB, MYO1C, ACOX1, NCAM1, MCCC1, ATP5MG, SQSTM1, TUBB2B, TIMM21, CDC42BPA, CLSTN1, GSN, KLHDC10, GALE, ALDH6A1, WDR44, MYH6, SUMO2, GLRX3, CLU, NOP16, HSPH1, IDH3G, ITSN1, ACTG2, LTV1, SNCG, LRRC59, RASA1, GABRA1, GAS7, RPAP1, CLIC4, NDRG2, NUDC, MECR, S100A10, WDR81, RBM10, CCT4, ALDOA, HNRNPH1, ITGB1, HSP90AB1, SSBP1, PLG, RAB6A, DYRK1A, ATOX1, MTA1, DDAH2, HSPA13, RPS10, FLOT2, ILF2, QDPR, AGT, CAPZA2, ITIH3, MAP1LC3A, ABHD12, TAGLN, PTPRA, CNTN1, YWHAG, EIF3D, STIP1, APOA1, HADHB, CST3, BCKDHA, ACSL6, GTF2I, OSCP1, GPS1, OS9, GPR158, H2AZ1, FYN, RAB12, RPS19, DHTKD1, CALR, APOB, HMGCL, SNRNP200, HDAC1, LIN7C, DNAJB6, FBXO7, PPP1R7, PPP3R1, PFN2, RAN, DDX21, NME1, HYOU1, CSNK2A1, NUCLEOLIN, GJA1, PDHB, PRDX1, DNM1, CSRP1, PEX14, APLP2, CDK16, NDUFS4, VWA1, AK2, HADHA, STMN1, AKAP12, SFXN1, HP, USO1, SAXO6, TUBA4A, DNAJC5, KHDRBS1, GAP43, COX4I1, GNAT3, L1CAM, ALDH1A1, ZWINT, SYN3, AP2A2, TEFM, PMPCA, OPTN, IVD, TBCA, RAB27B, SCRN1, SRCIN1, MAP2, NUP35, NSA2, PSMD11, RPL13, PPP2CB, MFN2, EIF1AX, PSMB1, SIRT2, SLC6A9, NAPB, KIF5A, ITPA, MTFR1L, PDXP, CRYBB3, PPT1, CRYZ, SYNJ2BP, LTA4H, CLASP2, RUFY3, FKBP1A, ACAT1, PEX5, HIBADH, NFASC, RPN1, HSPE1, TUBB4B, ACAA2, PITPNA, CRMP1, GABRB2, APRT, EPB41L5, RNPS1, CAP1, EIF4E, NQO2, UBL4A, RPS7, RPH3A, CTSB, RPS15, TOP1, CASK, PUF60, PLD3, PSMB7, DNM3, TSFM, RAP1B, CNP, GOSR2, PDAP1, ARGLU1, MYL6, DNAJC6, SGIP1, MTHFD1, CRYGS, ALDH1B1, MAPRE1, SERBP1, PSMD2, LGALS3, ACADS, PRRT2, ADD1, MACROD1, RPS11, HSPA4, ATP5PD, ARFGEF1, PSMC4, DYNC1LI2, SLC17A7, CLPX, DNAJA1, MYO5A, PEX19, ARHGDIA, AUNIP, DEK, ACTA1, GAMT, NME2, STRBP, CISD1, CCER1, HSPA9, GLRX, ATG3, PGRMC2, CYTH2, BCAT1, WDR7, PICALM, NUP62, CRNKL1, ESPN, DHCR7, CRYBB1, IDH1, ATIC, TOP2A, RAPGEF2, SUMO3, RPS27A, ATP2A2, KAT6A, CALB2, ABCB8, LRPAP1, VARS2, HCN1, SLC20A2, DBN1, TIMCC, DCPS, ARCN1, GCSH, PSMB5, NAP1L1, UCHL1, GAD1, MID1, ALDOC, GJA8, TSG101, MAPRE3, MAP6, SH3GLB2, OPA1, SLC12A4, MORF4L1, RPL17, ACTN1, CRKL, RBM22, LDHA, SDHA, NEDD8, RPL10A, AK1, NXF1, ARF4, GRIA4, TBCE, PPP1R1B, SEC22B, ASRGL1, TEKTL1, NCS1, CNN3, NQO1, RPL5, CEP95, USP15, LSAMP, MAT2A, SAFB, KRAS, ARHGAP35, BAG5, ALDH9A1, CHORDC1, CPLX1, NGFR, PRPS2, ARHGEF1, RPL13A, PRXL2A, TXNRD2, BABAM1, TOR1AIP1, SLC6A6, NAF1, CSNK2B, GNB1, TNNI3, HAP1, PYGM, COPB1, H2BC1, CNTFR, SSB, PQBP1, OLA1, PPP3CA, AHSG, ENSA, KLHL22, PCCA, HIBCH, ECI2, FGA, TXNDC12, PRPS1, ACSL1, CDHR1, AFM, HNRNPF, EHD3, ENPP6, KIF1B, HNRNPH2, EIF4A2, ELAC2, PPP1R1A, BDH1, PSMA4, VCL, RNF185, HSD17B10, YWHAB, STRN, LTBP2, RPSA, CACNA2D2, ALDH3A1, CADM2, IER3IP1, SFR1, SSR1, TMPO, ACHE, MAP1B, NOP58, KCNAB1, CLIC1, CDK5, RPS15A, PFN1, STX12, RPL18A, MAP2K1, ENPP5, ADD3, SNX3, SYP, RTN1, PRPH2, PSMC5, STX1A, CCDC47, UVSSA, MPST, CAMK2D, RNPEP, TIMM10, ICA1, ECH1, ABAT, DGKZ, ACTG1, RAB8B, RNH1, TCP1, ECI1, BBS2, CELF2, BZW2, PCP4, MSRB2, XPO1, F2, TMUB1, PRPF6, FKBP3, MYBBP1A, PSME2, IGBP1, RPLP0, SLC9A1, COQ6, S100A6, EIF3A, WNK1, HPX, AARS1, H4C14, THOP1, CNGA1, LAP3, PAICS, SERPINI1, HSPA5, BPNT2, CCT3, PLXNA3, FXR1, EPS8, NAMPT, SGTA, RAB3B, UQCRC1, SOD2, NUDT21, RABGGTA, SEL1L, GRK1, SMC1A, GLUD1, MLEC, PRKAR2B, CREB3L4, DARS1, HGS, PSMA2, GNAI3, PURA, LAMB2, PAK1, HADH, RPL4, ATP2B4, FBL, GLOD4, PAK3, PDCL, AKAP1, BLMH, RAB21, ILF3, YWHAH, ELP1, CFL1, EIF3B, PRKCE, FABP5, LASP1, IDH3A, MAOA, RAB1B, ENTPD1, PRPSAP2, ATXN10, ESD, EEF1A1, UBE4A, CAP2, SH3GL1, PRKCD, RPL14, P4HB, NLGN3, CPSF7, DNAJC3, SYN1, GTF2B, DLG2, STX1B, PTK2, PRDX2, PAFAH1B1, BCAM, GIPC1, ATP2B2, SMARCAD1, NTM, NAP1L4, PSMC3, PRXL2B, SLC30A7, GPLD1, ATP5PB, GNL1, KATNAL1, ADNP, INA, NPTX1, TIPRL, UGGT1, PHF20L1, RPL31, ABLIM2, VDAC1, ACTA2, NDUFS6, CMPK1, SCLY, DHX30, SLC25A4, RPL22, CDK17, PHB2, RPS28, ITPR1, P4HA1, EDC4, FEN1, THRAP3, ALB, CSRP2, ACTC1, HPCAL4, DCTN2, SLC4A7, NDUFAF7, GUCY1A2, EXOC4, PSMD13, CRYBB2, AASS, EFHD2, PCLO, DLST, PPFIA3, HSP90B1, TUBA1B, HMGCS1, MECP2, ATP5MK, ATP2B1, ECSIT, ENO3, EXOC3, PIR, RPS6, DNAJB11, PAX6, RBM3, CUL3, DCTN1, VAPB, IGF1, WBP11, SDHB, PGAM1, NSFL1C, LZTFL1, PNPO, DYNC1LI1, PFKP, CD9, PDP1, PRPSAP1, VPS25, NEGR1, RARS1, PRKCB, ARPC5L, ACTR2, SSRP1, CHAT, APOE, PSMA5, ACP1, EML1, NUP155, NHERF1, LIN7A, PI4KA, PHF5A, DLD, PDIA6, CAPZB, OGA, CCDC127, VARS1, ACTB, RHO, POLB, GLYR1, SH3GL2, STXBP5, RRP8, WBP2, C1QB, GRIPAP1, PON2, MFGE8, PGLS, HNRNPM, GALM, ARL3, D2HGDH, CAND1, ACADVL, MRPS31, RAP1A, CPE, ESRRB, GDI2, MAP1LC3B, GLUL, GLS, ADK, CORO1A, PPIA, NDRG4, SV2B, CRAT, PITPNM1, ISOC1, CACYBP, AFP, GSTA5, PPP1R2, RPL12, PDIA3, GFM1, DNM1L, EEF2, SND1, CHM, LGALS1, ATL1, VIM, MAPK10, FARSA, SPTBN2, TMED2, SLC6A11, KCNJ10, PPM1F, FLOT1, ARHGEF11, RBP1, EML2, NAPA, NRDC, GRM8, ATP6V1B2, BSN, CYB5R1, APEH, NONO, ANXA3, TRIM2, SUCLG1, SLC16A3, UBXN1, CRYGB, PRRT4, TAOK1, YME1L1, SYNJ1
Column: NIHMS1537431-supplement-2.xlsx-Retina_biotinylated_proteins-Unnamed_0
Caption: RGC transportome, pooled from the ON, LGN, and SC samples (Figures 3A and 3B; **Table S1**)

Paper: PMC6707540 (part 2 of 4)
